Gene lists read by software from the paper's tables and supplementary files (Rummagene). Names were converted to human gene symbols, whatever the organism studied; row order is not kept.

Genes (348): AARS1, ABCA10, ABCA5, ABCC8, ABCC9, ACIN1, ADAMTS12, ADAR, AIFM1, AKAP8L, ALKBH5, ALYREF, APLP2, AQR, AR, ARAP1, ARHGAP35, ARHGEF11, ARID3C, ATAD2B, ATP1B4, ATXN2, AUH, BAZ1A, BAZ1B, BCCIP, BCL11A, BCL3, BDP1, BICRA, BIVM-ERCC5, BUD13, CADPS, CAPRIN1, CARMIL1, CARMIL2, CASKIN1, CC2D2A, CCDC18, CCDC180, CCDC88B, CCER1, CCNB3, CDC40, CDK13, CDX2, CEBPB, CECR2, CELF2, CEP162, CEP164, CEP170, CFAP43, CFTR, CHD1, CHIC1, CHMP7, CLIP1, CNBP, CPSF1, CPSF2, CPSF3, CPSF4, CPSF6, CPSF7, CSRNP3, CSTF2, CSTF2T, CTTNBP2, CUL7, CUX1, CUX2, DCAF1, DCAF8L2, DDX24, DDX3X, DDX42, DDX54, DDX55, DDX6, DGCR8, DHX30, DHX57, DICER1, DIS3L2, DISP1, DNAJC5B, DNMBP, DROSHA, E2F1, E2F4, E2F6, EBF1, EEA1, EFCAB5, EFTUD2, EHBP1L1, EHMT2, EIF3A, EIF3B, EIF3D, EIF3G, EIF4A3, EIF4G1, EIF4G2, EIF4G3, ELAVL1, ELAVL3, EP300, EPRS1, ERCC6, ERCC6L2, ERG, ERICH3, ETS1, EWSR1, FAM120A, FAM50A, FAM9A, FANCD2, FASTKD2, FASTKD4, FBL, FBLN2, FGD5, FGD6, FHAD1, FHOD3, FIP1L1, FKBP4, FMN1, FMR1, FOS, FOSL2, FOXA1, FOXP2, FTO, FUBP3, FUS, FXR1, FXR2, FYCO1, GAPVD1, GATA6, GEMIN5, GNL3, GOLGA3, GPKOW, GRIN2A, GRIN2B, GRWD1, GTF2B, GTF2F1, HECW1, HEY1, HMGXB3, HNF4A, HNRNPA1, HNRNPA2B1, HNRNPC, HNRNPD, HNRNPF, HNRNPK, HNRNPM, HNRNPU, HNRNPUL1, HNRNPUL2, HRC, IFT140, IGF1R, IGF2BP1, IGF2BP2, IGF2BP3, ILF3, IQGAP2, IRF4, ITGAE, JPH4, JUN, JUND, KANK4, KATNIP, KHSRP, KIAA0586, KIF21A, KIF21B, KIF27, LAMC3, LARP4, LIN28A, LIN28B, LRRC9, LRRIQ1, MAGI1, MAGI3, MAP3K1, MAX, MBNL2, MED12, METAP2, MOV10, MRC2, MROH2B, MTCL2, MTUS2, MYC, MYO15B, MYOM3, NACAD, NANOG, NCAPD3, NCBP2, NCOA2, NES, NFYA, NFYB, NISCH, NONO, NOP56, NOP58, NR3C1, NUDT21, NUP153, NUP160, P3H3, PABPN1, PBRM1, PBX3, PCBP2, PCF11, PCGF6, PDS5B, PEG3, PHLDB1, PLB1, POLA1, POLR3A, POU2F2, PPARGC1B, PPIG, PRDM2, PRG4, PRPF8, PRX, PTBP1, PUM2, QKI, RAB3GAP2, RAD21, RAD54L2, RANGAP1, RAPGEF2, RAPGEF6, RB1CC1, RBFOX2, RBM15, RBM15B, RBM22, RBM47, RBM5, RBPMS, REST, RPS3, RPS5, RRBP1, RSF1, RTCB, RUSC2, SAMD9, SCRIB, SERBP1, SF3A3, SF3B1, SF3B4, SFPQ, SHROOM4, SMARCA2, SMARCA4, SMARCB1, SMNDC1, SNAPC4, SND1, SP1, SPI1, SREBF1, SREBF2, SRRM4, SRSF1, SSB, STAT1, STAT2, STAU1, SUB1, SUPT5H, SUPT6H, SUPV3L1, SYNJ1, SYNJ2, TAF1, TAF15, TARBP1, TARDBP, TCF12, TCF7L2, TDRD9, TFAP2A, THOC2, TIA1, TIAL1, TIAM1, TNIK, TOP2A, TOP2B, TOPBP1, TRA2A, TRIM26, TRIM41, TTBK1, TUT7, U2AF1, U2AF2, UBTF, UCHL5, UGGT2, UNC13A, UPF1, URB2, VPS8, WDR33, WDR62, WDR97, WIZ, WRN, XPO5, XRN2, YBX3, YTHDC1, YTHDC2, YTHDF1, YTHDF2, YTHDF3, YY1, ZBTB33, ZC3H7B, ZEB1, ZNF608, ZNF622, ZRANB2
Column: mmc2.xlsx-Table_S6-Unnamed_4
Caption: CAD patients, along with several other lncRNAs (ABHD11-AS1, GAS5, APOC1P1, DISC2, etc.) (Figure 1B; **Table S5**)  Data S1. Tables S5 and S6

Paper: PMC8403722
